Paper: PMC7272716
Gene lists read by software from the paper's tables and supplementary files (Rummagene). Names were converted to human gene symbols, whatever the organism studied; row order is not kept.

Column: fgene-11-00566.nxml--Correlated_mRNAs
Caption: these lncRNAs, ENST00000422749, NONHSAT057283, and ENST00000456355 shared significant correlations with many more mRNAs. In **Table 1**  Correlated analysis between six candidate DE-lncRNAs and mRNAsZNF215ZCCHC11TP53I11TMEM200ATMEM106ASRPXRAB3BNDNMLClGRHL2GPC5GDACHRFAM7ACALDlCA12BSPRYADRB2ADAMTS6SlPRlPSG8KRTAP2-3CD274BATFARHGAP40TMEM200BTBX18ST6GALNAC3SNURFSNRPNPRLRNNMTMSRB3MSNMCAMLY6KLAMC3GSDMDFOSL1SLC7A2S1PR1OSBPL3CXCL12THSD1SAMD3PSMB8LAMC2IGFBP3MLC1CDH1C5AR2
Genes (47): PRLR, BATF, SAMD3, CA12, THSD1, LY6K, C5AR2, TMEM200B, GPC5, GSDMD, SNURF, RAB3B, ST6GALNAC3, MSN, CHRFAM7A, MSRB3, NDN, SNRPN, LAMC2, PSG8, ZNF215, TMEM200A, MLC1, TUT4, GDA, SRPX, CXCL12, FOSL1, TBX18, TMEM106A, OSBPL3, MCAM, ADRB2, NNMT, CD274, ARHGAP40, TP53I11, BSPRY, PSMB8, GRHL2, KRTAP2-3, S1PR1, IGFBP3, LAMC3, SLC7A2, ADAMTS6, CDH1
